Paper: PMC2615136
Gene lists read by software from the paper's tables and supplementary files (Rummagene). Names were converted to human gene symbols, whatever the organism studied; row order is not kept.

Column: v1.xml-Table_1-Gene
Genes (7): ACTB RBP1 CLDN3 UCHL1 AHRR MGMT MT1G

Column: v1.xml-Table_2-Unnamed_0
Genes (6): UCHL1 MGMT MT1G RBP1 CLDN3 AHRR
